Gene lists read by software from the paper's tables and supplementary files (Rummagene). Names were converted to human gene symbols, whatever the organism studied; row order is not kept.

Genes (557): ERCC4 UMPS GPR20 RBPMS2 CCDC152 VPS13C CLU IL20RB FAM89B SMPDL3A SLC2A10 ALKBH1 GPSM3 SLC20A2 GDF6 COMMD5 FOXP2 FAM162B CCDC33 CPNE3 CAPN11 TRPM7 SEMA4B HLA-DMB HPR C6orf47 SNUPN RNF123 PPP1R42 CACNB3 CAMK2N1 EYA4 FDFT1 GRINA BRF2 BAK1 PSIP1 PTK2 RSRC1 RLBP1 EDC3 CYP26C1 TP53RK DUSP26 BCLAF1 DSN1 MAPKAP1 REM1 SLC35B2 RNF122 SNORC HAX1 IL7 SIGLEC14 ETFA AAR2 FAM167A LYG1 ABCC8 BCL2L1 VEGFA PRR3 TDRD1 DBNDD2 SGK2 HDC IGF1R PLSCR4 ZNF251 SF3B5 TRAF3IP2 EFCAB10 SF3B2 RMDN3 KIF18A RBL1 ZWILCH NT5C2 IL20RA TP53TG5 BSN PKIA KCNS2 LAMA4 DEPDC1B CA2 EXTL3 IFRD2 DCAF13 NDUFAF1 PPP6C C6orf136 GAPVD1 FGFR1 CIB1 EMC2 BMP5 ZNF654 PMP2 ZC2HC1A GDE1 RBM6 ASH2L CSPP1 LYRM2 C22orf39 ESRP1 MPL PTBP2 SLC26A7 KCNK7 VARS2 GPR156 TNF ANK1 MDFIC INA ARPC5L PLIN3 HGSNAT INSYN1 COL9A1 SYCE1L ERCC8 RSPO3 CACNA2D2 MYLK2 SIN3A MPHOSPH9 CPNE8 IFFO2 RGS22 ST3GAL3 AFTPH ATP6V0D2 SRXN1 HYAL3 TTC28 NRBP2 ERI3 GPX1 POFUT3 CSF1 LIN28B GMPPB C8orf82 DMXL2 LSG1 TMEM115 CCDC171 UTP23 GNL1 C8orf74 SLC25A22 PTK2B TEX29 TMEM67 TMEM125 ANKRD13B PNRC1 SORCS3 CDC42EP2 TRIM27 RPL8 ZFAND1 NECAB3 ADAM9 SDR16C5 GABPB1 RASSF1 COPS5 RASSF2 C8orf33 ATF6B CCDC24 HR FKBPL PEAK1 SLC39A7 UBA7 MST1R VPS13B NRG4 TSPAN3 SCARA3 SCG3 FAM110A NTRK3 ENDOV SCAPER MITD1 TCEA1 VDAC3 IDH3A DDAH2 CSMD3 SLC23A2 PLAGL1 PEX2 ZNF691 TRIQK LRRC14 ARHGEF7 KCNK17 HNF4G GABBR1 LEMD2 BRD2 TXNL4B BIN3 HTRA4 STMN2 IP6K3 IRAK1BP1 LYG2 OSBPL6 POU1F1 DCUN1D1 PRKAG1 FBXO22 CHCHD7 SDC2 ZFP57 ICA1L CCDC188 GLDN IKBKB RNF170 DNMT3B TAF2 NCKIPSD RNGTT RPS10 EIF6 RPS18 MEF2C ELOVL4 RBPMS GPAA1 PIWIL2 PAIP1 PANK2 USP12 UQCC2 PM20D2 CHRNA7 IQCH NRM KCNIP1 RHEBL1 NPRL2 MOCS1 OTUD7A GTF2A2 MED8 INTS9 SHBG PLEKHA2 EIF3H PROCA1 PRKDC CYB561D2 SLC12A5 DPH2 RBIS HSF2 GLB1 SYBU PCDHA11 RPN2 CALB1 PFDN6 GPAT4 ASIP SEMA3B RTN1 TTPA C8orf48 COL19A1 ERC2 C8orf88 COX4I2 PPP1R3B QRICH1 DAG1 OXR1 MCTS2 GSR P3H1 TACR2 REV3L RNF24 MFHAS1 CPA6 SLC27A2 PIDD1 GIGYF2 CIB2 LEPR QARS1 REELD1 CSGALNACT1 POLR3D CA12 PNPLA2 AHI1 NAPRT NOX4 PHIP ADARB1 OPRK1 OXGR1 PKIB EXOSC4 COL11A2 CTSB LINGO1 BORCS7 MAK16 KLHDC8A STAU2 C8orf89 TMEM161B CTXN2 METTL15 UBE2J1 APEH CNTN2 ZC3H3 HLA-DPA1 GSDMD DHX16 ZNF311 USP4 KAT6A GCN1 NPAS4 SGK3 FAM90A20 CDK5RAP3 SMIM18 CCDC184 FAM227B FAM219B IMPDH2 HLA-E NPM3 UBE2Q2 ZNF335 KIF6 MYRFL PCLAF H1-7 FOLH1 ISLR ARL3 EPHX2 HAPLN3 NEIL2 ZFTRAF1 ID1 FSD2 KIFC2 IQSEC1 CENPW ZNF704 ETF1 STAR PDIA2 BMP1 PRIM2 MTCL2 B3GAT2 TIE1 GATA4 IPO11 CD40 GALNT3 PSMB9 ATP6V1C1 CHRNB3 RRAGD FAM229B NPIPA1 ACOT8 HLA-DQB2 ACTR10 AMT KATNA1 TRPS1 GSTA4 FGF17 BACH2 IFT80 GINS4 RIDA SIRPG TTC23 E2F5 BNIP2 SNX16 PARP10 NECAB1 COL22A1 VCF1 TONSL NIPAL4 RAB34 CFAP144 ZNF696 MRPS28 ALG14 ERH MGAT2 CRYGN GOLGA7 RPS20 SARAF GFRA2 CDC26 NXPH4 DOK2 TTLL6 ODF1 PEBP4 TM9SF4 P4HTM LSMEM2 SRSF12 RBM12B HLA-DQA2 ATP6V1H WBP1L WDR6 SH3BGRL2 MED19 DLGAP4 HM13 MFGE8 ATP8B4 HS3ST5 ARTN RECQL4 TRAIP RAB2A TM2D2 MAPK6 CCDC7 CAPN9 C1orf50 SIM1 CKS2 LMBRD1 RAB43 NCOA5 APOBEC2 TUBE1 RAB32 LRRC73 HLA-A IPO13 DCTN6 STOML1 ARHGEF10 CCNT2 SOX7 NAA80 KDM4A LOXL2 DALRD3 BHLHE22 ITPR3 SLC35G5 RAB23 PPARG NUDT16L1 CNNM2 TMEM266 FAIM FOXS1 DGAT1 CFAP57 EXT1 TSPAN11 MED30 YTHDF3 RREB1 SH3BGRL3 LSM6 ELOVL1 BMPR2 CENPB MAPRE1 NPIPA2 CDC20 B4GALT2 SFXN2 POLG PSTPIP1 ZNF623 ME3 GLI4 KAT2B ARIH2 THAP5 UBOX5 CDC5L KCNV1 GDAP1L1 MTMR9 EFHC1 ST3GAL6 VSIG10 RPP25 UNC5D TLR4 SNX15 HLA-DMA NCOA2 FOXH1 LPIN3 TRIM39 MROH8 ZNF34 LRRC69 ADCK5 MCCC1 CLIC1 IMPA1 HMG20A OPLAH CCDC71 FSBP SPPL2A RNF39 PPP2CB RAB5IF RBM39 USP19 UBE2W PXDNL RMDN1 OSGIN2 FBXO43 PABPC1 ZDHHC14 HERC1 ADGRB1 QKI DPP8 CUTA SLC24A5 CCDC62 SLC12A1 VARS1 RIMS1 CHMP4C
Column: supplementary_table_1_bbae502.xlsx-prioritized_genes_final-Unnamed_2

Genes (556): MFHAS1 CCDC71 SLC20A2 NCOA2 LAMA4 OPRK1 MGAT2 P4HTM PNRC1 BORCS7 CTSB BMP5 FBXO22 ETFA RNF122 SIM1 ELOVL4 CPA6 ARPC5L SLC35G5 GPAA1 SIGLEC14 PANK2 CFAP57 GSDMD PRIM2 IFFO2 KCNK17 CFAP144 UBE2Q2 DCUN1D1 AMT GPAT4 SLC24A5 BHLHE22 ARIH2 TCEA1 SNX15 PLSCR4 BRD2 TTLL6 NPM3 DGAT1 CIB1 PKIB RAB34 CCDC62 GRINA IFT80 POFUT3 RSPO3 ERH FDFT1 BMPR2 NDUFAF1 ZC3H3 NRM ATP6V1H GCN1 TRAF3IP2 CHMP4C HMG20A PPARG MYRFL TM9SF4 PLEKHA2 IKBKB QARS1 PEAK1 LSM6 CHCHD7 MOCS1 NAPRT EYA4 SPPL2A RPP25 BIN3 SFXN2 CCDC7 RBM12B BMP1 CSGALNACT1 CYP26C1 HERC1 BCL2L1 UNC5D PARP10 FAM162B INA RPN2 ZNF34 SDC2 CTXN2 RSRC1 CYB561D2 EXT1 RASSF2 MCCC1 FSBP HYAL3 OXR1 CDC26 RRAGD HLA-DPA1 HDC PSMB9 TUBE1 NECAB1 PKIA RMDN1 SYCE1L RMDN3 OPLAH PSTPIP1 APOBEC2 INSYN1 PSIP1 RAB32 MITD1 SEMA4B CSF1 KAT6A COX4I2 DCAF13 FAM227B HLA-DQA1 NCKIPSD GFRA2 REV3L NIPAL4 NPRL2 VSIG10 ELOVL1 SLC2A10 STOML1 CKS2 MED30 NECAB3 CCDC24 ZNF654 SORCS3 IP6K3 DALRD3 RNF170 QKI HR AHI1 UBE2W LINGO1 FAM110A SGK3 HPR RGS22 TMEM67 ABCC8 ODF1 EFCAB10 FOXP2 GLI4 SLC35B2 RNGTT CCDC33 IL20RA CAMK2N1 NPIPA2 NUDT16L1 NOX4 POLR3D HNF4G PDIA2 ZFAND1 MAK16 CSPP1 PIWIL2 LMBRD1 LOXL2 WDR6 KDM4A TRAIP TP53RK SF3B5 HLA-DMA CNTN2 BSN GABBR1 EMC2 CLU TMEM161B PNPLA2 C6orf47 PPP6C AFTPH RAB43 MAPK6 CENPB USP19 PCLAF FAM167A TNF IPO13 COMMD5 HM13 CALB1 ZFTRAF1 DEPDC1B PLAGL1 SLC12A5 UMPS ALKBH1 ZNF696 UBA7 COL22A1 IDH3A CUTA SHBG EIF6 HGSNAT CHRNA7 EFHC1 ERC2 IMPA1 OTUD7A CPNE8 CRYGN E2F5 TTC23 CD40 MEF2C MTCL2 ZNF704 RBM39 SLC25A22 LRRC73 SLC39A7 NAA80 HAPLN3 H1-7 DOK2 NRBP2 UQCC2 BAK1 ACOT8 METTL15 KCNIP1 PPP1R42 VPS13B CCDC188 USP12 RNF39 PROCA1 GLB1 PXDNL RAB5IF DDAH2 RECQL4 THAP5 ZNF251 VCF1 COL9A1 GMPPB DHX16 FGF17 COPS5 OXGR1 PFDN6 PTK2 PEX2 KIFC2 SIRPG C6orf136 WBP1L EDC3 SOX7 CDC20 TRPM7 TRIM27 PABPC1 GABPB1 KCNV1 EXOSC4 TEX29 RTN1 EXTL3 RNF123 LYRM2 VDAC3 TACR2 ENDOV CACNB3 TXNL4B SEMA3B SCAPER VPS13C MAPKAP1 RBL1 NEIL2 LRRC14 ZNF311 ATP6V1C1 SARAF C8orf88 PM20D2 KLHDC8A CCDC171 TONSL FAM89B VARS1 SMIM18 SYBU ZNF691 OSGIN2 SH3BGRL3 RBPMS2 STAU2 OSBPL6 VARS2 FAIM RASSF1 LEPR ARHGEF10 AAR2 GAPVD1 LSG1 GPR20 EPHX2 BACH2 DMXL2 ASH2L LEMD2 LPIN3 TTPA LRRC69 CAPN9 MFGE8 DCTN6 COL11A2 MST1R ATP8B4 REELD1 MTMR9 PCDHA11 RBPMS APEH C8orf82 RREB1 ARHGEF7 USP4 HLA-DMB CCNT2 KIF18A ME3 TRIM39 CPNE3 ANK1 TP53TG5 RPS20 CLIC1 TSPAN3 ADGRB1 HSF2 COL19A1 TLR4 GOLGA7 PAIP1 GDE1 HLA-A UBOX5 CAPN11 NCOA5 C22orf39 SRXN1 ID1 RBIS ZNF335 PHIP LSMEM2 ASIP CDC5L TIE1 GPX1 IQCH SRSF12 SDR16C5 CCDC152 NRG4 PRKAG1 ATP6V0D2 FOLH1 ACTR10 TSPAN11 CDC42EP2 PIDD1 B4GALT2 NT5C2 BNIP2 CSMD3 ICA1L TDRD1 GALNT3 HLA-E DUSP26 FOXS1 BCLAF1 LIN28B GPSM3 KCNK7 CACNA2D2 RPL8 HTRA4 PPP1R3B ST3GAL6 SNX16 IL20RB C8orf89 SCARA3 FBXO43 KCNS2 P3H1 MCTS2 ZFP57 POLG ALG14 ANKRD13B NPIPA1 DLGAP4 MPHOSPH9 PTBP2 GATA4 DAG1 MAPRE1 ADARB1 BRF2 CHRNB3 C8orf74 RLBP1 ST3GAL3 SLC27A2 MROH8 PEBP4 ZWILCH RBM6 FGFR1 GNL1 INTS9 IRAK1BP1 HS3ST5 STMN2 ISLR STAR ADCK5 SCG3 PTK2B ZC2HC1A GLDN SLC26A7 UTP23 SH3BGRL2 REM1 RAB23 SGK2 ERCC8 CNNM2 CCDC184 GTF2A2 FKBPL FAM229B PLIN3 CDK5RAP3 GSTA4 KIF6 C8orf48 IMPDH2 MRPS28 TRIQK LYG2 PRKDC RPS10 ATF6B CA2 TRPS1 ZDHHC14 CA12 TM2D2 FSD2 IGF1R CENPW GDAP1L1 PRR3 ITPR3 MYLK2 DPP8 GDF6 ETF1 TTC28 TAF2 MED19 TMEM125 DBNDD2 GIGYF2 RPS18 TMEM266 TMEM115 ZNF623 PPP2CB IL7 SF3B2 ESRP1 KATNA1 RIDA MPL LYG1 IQSEC1 KAT2B ARTN IFRD2 RAB2A SLC23A2 IPO11 POU1F1 RIMS1 NTRK3 HAX1 C1orf50 ERI3 ADAM9 SLC12A1 DNMT3B FOXH1 QRICH1 YTHDF3 MDFIC DSN1 FAM219B EIF3H MED8 SNUPN SMPDL3A NXPH4 ARL3 GPR156 GSR DPH2 RHEBL1 GINS4 B3GAT2 SIN3A C8orf33 NPAS4 HLA-DQB2 PMP2 VEGFA UBE2J1 ERCC4 CIB2 RNF24 SNORC
Column: supplementary_table_1_bbae502.xlsx-prioritized_genes_final-Unnamed_3

Genes (865): RBM6 REEP4 CEP20 UBAP1L ZNF251 SNTG1 ZMAT4 NFS1 ERI1 LMBR1L PPP3CC EIF2S2 EPHA7 GPT ACAD9 TJAP1 NRSN2 VXN SLC25A37 LYG1 ERICH1 TMEM14A NBN CUL7 FGFR1 PBRM1 COMMD4 EGR3 EFHC1 RNF19A RAB6A C8orf82 ECHDC1 PHF20L1 NICN1 ELP3 ACSS2 CTSB SPEF1 EXTL3 GTF2H4 SMARCA2 DOP1A ASH2L NRBP2 DCAF13 PAQR8 SNX1 CYB561D1 GSS ANKRD6 TMEM230 SCAPER AGPS CDC42BPB EYA1 GTF2A2 EPHX2 HMBOX1 NEU1 PKIG TMOD2 DUT SNX16 HLA-DPB1 FBXL17 ELOVL7 SHPRH TXNL4A SDCBP PSMG4 CHD6 FGFR1OP2 ERI3 KAT6A TAP1 EDEM3 PIK3C3 RGS8 TSPOAP1 MYH7B SLC20A2 SPAG1 AGPAT1 SEMA3B PNRC1 WHR1 NRXN2 CSK CDKL2 UBXN2B PPP2R2A ALG14 RPN2 RAB5A TPX2 PPP6C MSRA PPP2R5B WDR6 PPP1R18 DRC4 SCARA3 STMN2 DLG5 LOXL1 UCHL3 OSGIN2 C6orf136 GDAP1 ANKDD1A DLC1 MYC WASHC5 TRIM26 TMEM161B OXR1 LRRC73 TBC1D31 GOLGA8B PEX7 GLI4 PRDM2 FAM229B MON1A PPP2R3A HDAC1 CFAP57 WDR97 MED8 CEP250 TACC1 NPIPA1 R3HDM2 MTCL3 RXRB TRMT9B DUSP26 MTUS1 DTNBP1 RCCD1 SLC39A7 ATP6V0B RPS6KA4 MSH5 TCF25 ZBTB35 HNRNPK EFR3A ZNF706 CDH22 ADCK5 TMEM67 ZNF23 EDC3 ARMH1 CLVS1 RABEPK CD40 LSM1 FNTA HGSNAT AIF1 BMP1 DAAM2 PPFIA1 ITPR3 SMIM18 UBR2 TMEM106C SNRK GNL1 CDK2AP1 RND1 RPP21 LTBP3 SRSF6 IP6K1 TCEA1 MRPS11 CAMKV HMGA1 SNAP91 HEMK1 MMP24OS SAMD12 NCOA6 HMGN3 KLC1 MAPKAPK3 ABCF1 HBS1L MRPS28 ENTPD4 CLU SPIDR LYSMD4 POLB ERMAP FAIM DENND3 PPT2 PLCG1 MOCS1 RB1CC1 TSPAN3 DDX39B ODF1 LGI3 TOP1MT CASP8AP2 BRAT1 ST3GAL3 KPTN MPI COL23A1 ETFA LY6H PM20D2 PIKFYVE TNKS TTC12 PURG CDYL MST1 PIP4P2 MFHAS1 CHD7 TOMM34 ADAM32 MTERF3 IRAK1BP1 OPLAH RYR3 STK3 IDNK TPD52 CAPN1 CCDC171 HOOK3 CA2 KIF13B MTCL2 ARHGEF10 SERINC1 SCG3 PEX2 PCIF1 SLC25A45 ELOVL1 LSM2 DDHD2 TRAF3IP2 DMAP1 PLEKHA7 COX4I2 FAM219B HM13 DUSP18 SNTA1 SEMA3F C8orf33 HELZ KIF7 ADGRA2 TOX LAMA4 SLC35G2 STAU2 ARRDC4 NFKBIL1 SGK3 SLC44A3 TRIM39 NIM1K TTI2 BOP1 QKI FAM120AOS DLGAP2 C3orf18 MYBL1 TEX264 TMPRSS5 RNF146 SMPDL3A HERC1 GFRA1 GTF2E2 DRC2 HLA-DQA1 ADAM33 CCDC92 SLPI QARS1 CLK3 ADGRB2 GSR VARS2 JPH1 SEMA4B PKIA BNIP2 LRRFIP2 SLC25A12 RNF220 RAB23 RIPK2 HCK VPS51 L3MBTL1 CD151 MICU3 VIRMA INTS8 NOTCH4 TMEM266 TSC22D2 PTPN9 YWHAZ DST TPD52L1 POFUT3 IKBKB KMT5A GNMT PEX3 ZNF34 SKIC2 SYBU E2F1 LRRCC1 EDEM2 C3orf62 SERGEF KIAA1755 ZC2HC1A VDAC3 DHX16 GLB1 SATB1 MDN1 TAF2 ZNF623 TP53INP2 USP3 CCDC66 RMDN1 EXOSC4 RGL2 DDR1 INSYN1 IP6K2 NR4A2 COMMD7 SLC39A4 MYO18A WASHC3 CYC1 PMP2 CD83 RALY PRKDC GSDMD ENPP2 DZIP1L KAT2B CRACDL LYRM2 SLC52A2 PHIP ZFAND1 NTRK2 C8orf34 LY96 TRDN PSTPIP1 BYSL CSPP1 ATP2B1 SCAMP5 PLAGL1 UQCC1 HSF2 ARL2 CBFA2T2 TTLL9 ARHGAP39 RWDD3 PLPBP TRIQK BPIFA1 MECR PCM1 LCA5 ARTN SMAP1 DPYS FREM1 RAPGEF3 TSNARE1 ADAT2 GFRA2 GGT7 ATAT1 ABCC8 APEH INKA1 CILK1 DOCK3 LY6G5C OAZ2 HS3ST5 SORBS3 ARID3B LAMB2 PLCB1 ISG20 XPO7 GSTA4 SMIM19 HMGCLL1 TBC1D2B ZNF691 UBE2J1 MPHOSPH9 HMG20A DUSP15 COL19A1 SUFU IQCJ-SCHIP1 CCDC25 YTHDF3 PINX1 CCDC24 SCRIB ARHGAP5 RCN2 KLF10 INTS10 GRIK2 RPL7L1 SART1 RSPO3 FURIN SARAF SYNGAP1 HYAL3 MRAS KIFAP3 PPP1R11 TNFAIP3 UQCC2 ARIH2 NECAB3 CREB3L4 MTFMT SPAG4 CPNE3 CA8 SKIC8 NRP1 PENK SNUPN SLC25A20 THAP1 NT5C2 PTK2 PAAF1 FDFT1 HLA-DMA TUSC3 RNF170 PRP4K FABP7 RBIS TRAPPC9 SEMA7A DCTN6 MANBAL ZNF250 TERF1 NDUFAF6 GFUS ZNF517 TM2D2 MCMBP PUF60 RBM45 LYSMD2 MFGE8 MTFR1 SACK1H DEF8 VPS33B ZNF707 CCHCR1 ACTR5 PLEKHA2 STMN4 MDFI EEFSEC IFT20 CSGALNACT1 PLEKHO2 RNF123 NDEL1 PATJ MROH1 PDP1 SLC29A1 NPTN USP8 LINGO1 CCNH BAG4 TNXB SVBP NIPAL2 MDC1 PDXDC1 PDLIM2 BMERB1 INTS9 VSTM2L ZNF335 CPSF1 SLC45A4 CCM2L SLC33A2 PDE10A KDM4A MAN2C1 TFB1M PIGV UBA7 MMP24 DAXX TMEM64 FZD3 RGS20 DNAAF9 NPM2 RHOA UBL7 PHC2 STAM STOML1 DGAT1 P3H1 PLAT NOL4L SZT2 SCAMP2 PCMTD1 TIE1 MCPH1 RRAGD PABPC1 RBM39 XKR7 CDC25B GEM PRRC2A USP19 TRPC4AP DECR1 MTRFR METTL15 SLC25A22 MRPL30 BCKDHB ATP6V1H CSPG4 ARMC1 RPLP2 DAPK2 VPS28 MAPK15 ANKRD46 NEIL2 OSR2 CDK10 PML CTNNB1 TMOD3 AAR2 DRC5 MAN2A1 TRAIP LTV1 TRIM27 UBXN8 SLC35H1 YBX1 AHCY SGK1 DMTN PRKAG1 MBOAT1 TUBE1 ANK1 LEPROTL1 EHMT2 NSMAF E2F5 UBR5 NQO2 PTK2B RIMS2 GLDN ITPA MTRF1L INPP4A NSFL1C SHARPIN DHX38 RPS6KA2 CCDC14 CHLSN NSD3 NFYA LRRC75B MAP3K5 ZMYND8 COL11A2 GPAT4 VWA7 REV1 TMEM68 MEF2C DNAJC12 TM9SF4 CPNE1 FANCA BCL2L1 BIN3 KIF13A TTLL7 NUCB2 TMEM70 FBXO16 MLIP NELFE LRRN3 TTPA ATP6V1C1 FBXO9 PPP1R42 SYNJ2 NCOA2 ST18 DOCK5 CHCHD7 TGS1 SLC6A9 LMBRD1 RNF207 UBE2V2 CFAP43 TDRKH HSPA12B EPB41L1 PTPRK ENY2 ABI2 RGS22 ELOC NRG4 CNBP ZFTRAF1 MAK16 NDRG3 KIAA0408 ZNF705G MCM3 HLA-DPA1 RBPMS CCAR2 FAM135A ICE2 FARS2 KIF6 RBM5 DPH6 ULK3 AQR HLA-DQA2 ATF6B TXNDC9 RPL30 DDX23 AMZ2 ZFP41 CNKSR1 GABPB1 MEGF11 IPO13 NEIL1 ASPH PIGU DMXL2 RAB2A ELMO2 HR ABCC10 CACNB3 ADHFE1 MATN2 KLF13 C2 HLA-A C1orf50 DPH2 PRAG1 ZMYND10 SULF1 CDK18 EGFL8 APOM UTP23 BAG6 CFAP46 LIPT1 MRPS18A PEBP4 MROH8 DDX19B MAPRE1 SRSF12 GPSM3 OTUD6B LCTL PAN3 SMARCC1 LRP12 RAB5IF ACSBG1 IFRD2 PTP4A3 BCLAF1 MYL9 BRD2 DPY19L4 SIPA1 NAA80 CMC2 IMPA1 GMPPB DSN1 UNC45A HSF1 LRRC14 KCNIP2 NKAIN3 ADGRB3 MAPK6 HLA-F AHI1 TONSL RMDN3 PIK3C2A B4GALT2 TOMM6 SUPT3H REV3L ZFAND2A ZNF7 PPCDC GNAI2 UBE2Q2 SAPCD1 RBMS1 PRR3 SMOX B3GAT1 RECQL4 GRM4 ARID1B PTPRF YIPF3 MAN2A2 ZNF641 XKR6 XPO5 MOG RILPL1 TRIP4 KCNN3 EEF1D EPM2A SPPL2A ADA NAPRT TP53INP1 SLC35B2 MROH6 USP4 PLEC PPP1R10 ERGIC3 RBM12B CUEDC2 RAD21 RPE RIDA IGF1R TM2D3 CIB2 TMEM53 VPS52 MCM9 GPAA1 NECAB1 ZNF343 CSNK1G1 PARN MTDH ME3 RNF217 ZNF704 CIBAR1 PCBP4 ZDHHC2 FYN AP3M2 KIFC2 PPP2R5D FKBP7 RASSF1 RASSF2 ERLIN2 COL9A1 WDR11 NADSYN1 TIPIN KIF21A PXMP4 TREM2 FHIP2B INTS1 KLC4 TRPM7 PXDC1 PCLAF PHF1 STYX PABPC1L PPP1R16A POLR1C NPRL2 FUCA2 RUNX1T1 FBXL6 HYAL1 DLGAP4 GABBR1 MYEF2 DNMT3B PXDNL GBF1 EMC2 WWP1 PHF20 SCRT1
Column: supplementary_table_2_bbae502.xlsx-prioritized_AS_final-Unnamed_3

Genes (866): CDC42BPB C2 TFB1M LRRC73 TOP1MT LTBP3 MON1A USP3 TPD52 SNUPN LRRCC1 HSPA12B PCLAF NPIPA1 NIM1K TIE1 RBM5 POLR1C DPH2 ZNF517 MCM3 BIN3 GDAP1 NRG4 HM13 EMC2 EIF2S2 NUCB2 PTK2B SLC35H1 TBC1D2B TRPM7 PPP3CC MROH6 ERGIC3 UBA7 MAPK15 KIFAP3 MAN2A2 CSPP1 BCKDHB PHIP WDR97 KIFC2 CLK3 TRIM26 KAT6A KIF21A SACK1H SMOX SUFU ARHGEF10 TTI2 PARN CCHCR1 CCDC24 MICU3 FAM135A ZMAT4 C6orf136 ATP2B1 NRBP2 LAMA4 SEMA7A LSM1 TSPOAP1 SERINC1 TRAPPC9 LAMB2 NKAIN3 TMEM70 ASH2L DOCK5 PKIG DAAM2 IP6K2 XPO5 METTL15 LMBR1L XPO7 EDC3 FABP7 ABCC10 STOML1 GLDN EDEM2 SDCBP RPE HS3ST5 SPEF1 TGS1 RBPMS PTPRK EPHA7 HMG20A ADAM33 REV3L USP4 NRP1 LINGO1 TTLL9 UBXN8 WDR11 TNFAIP3 E2F5 PLEKHA2 POLB WWP1 DAPK2 ECHDC1 ZNF641 HR MYH7B VXN YBX1 DST CCDC25 KMT5A TRPC4AP MMP24OS UBR5 NSMAF LRRC75B CHLSN TMOD3 PHF20 TMEM68 ADCK5 ELOC PUF60 HCK PCBP4 SULF1 GFUS FBXO9 SLC6A9 KAT2B UTP23 PIGU EGFL8 PXDC1 PDP1 WHR1 VSTM2L LEPROTL1 STMN4 PABPC1L RPS6KA2 SMAP1 RUNX1T1 TNXB LRP12 NEU1 USP8 ELOVL1 TMEM230 LCTL TTC12 TCEA1 NADSYN1 MST1 SCRT1 SLC35B2 GMPPB PPP6C CREB3L4 HMGCLL1 ITPR3 AAR2 HLA-DQA1 KIF13B PDE10A LMBRD1 SYNGAP1 RNF146 ZNF335 PPP2R2A SLC39A4 FHIP2B ZNF707 XKR7 REEP4 ZFTRAF1 C8orf34 SRSF6 TXNL4A C8orf82 INSYN1 FREM1 PPP1R11 PNRC1 SLC39A7 ZNF704 VPS33B KDM4A RNF19A SEMA4B ST18 RHOA CSNK1G1 TSNARE1 UBXN2B AGPAT1 AHCY MATN2 PPP2R5D PRDM2 STAM R3HDM2 PLCG1 QARS1 LTV1 NCOA6 DEF8 THAP1 PIK3C2A PENK SART1 AHI1 TACC1 ADAM32 SGK3 ACAD9 PPP1R16A KLF13 TP53INP2 CPNE1 EXTL3 P3H1 SLC35G2 HSF1 TRIM27 SLC25A20 SPPL2A OSGIN2 PRP4K TPX2 RMDN1 ISG20 DOCK3 STAU2 DDX19B DLGAP4 CILK1 RECQL4 RAB5IF NRXN2 MRPS11 OAZ2 TJAP1 RNF217 PCIF1 PPCDC MEGF11 DDHD2 LYRM2 SNRK FZD3 DDX23 OTUD6B APEH CCDC92 NPRL2 GPT ZNF343 TM2D3 TTPA PIP4P2 PTK2 TMEM106C SLC25A12 RPP21 ARID1B ANKDD1A UBL7 FURIN ME3 RCN2 TREM2 CRACDL MRPS28 GNAI2 RBM12B SMPDL3A TRAF3IP2 MTRF1L PRKAG1 HMBOX1 PEX7 GRM4 SLC52A2 SCAMP5 ICE2 TRIM39 CHD6 SLC44A3 PCM1 STYX IGF1R MFGE8 SMARCA2 PLEC CSPG4 PHF20L1 C3orf62 SMIM19 LYG1 VPS52 COL19A1 HSF2 ZDHHC2 GGT7 DLGAP2 PTP4A3 MYEF2 UNC45A RBIS TMPRSS5 RABEPK ARID3B DECR1 MSH5 CDK2AP1 MLIP MTDH SVBP LRRN3 PRAG1 PPP1R42 ZNF706 SAPCD1 CA8 RBM39 CYB561D1 MFHAS1 TOMM34 MROH8 HLA-DMA SPIDR DMTN ZNF23 LRRC14 PAAF1 UBR2 RBM45 TUSC3 VWA7 PPP2R3A GSDMD FGFR1OP2 SRSF12 TIPIN NDUFAF6 NEIL1 BMERB1 BCL2L1 CDKL2 HYAL1 TPD52L1 SLC25A37 MDC1 MRAS COL11A2 DNMT3B B4GALT2 EHMT2 QKI HLA-DPA1 RAB2A NDEL1 SLC20A2 NIPAL2 NDRG3 USP19 SCARA3 DZIP1L TMEM64 ACTR5 NECAB1 HDAC1 FAIM PPT2 FARS2 DUSP15 PXDNL LGI3 RIDA DPH6 TM9SF4 PABPC1 SCRIB SATB1 IFRD2 CTSB TMEM266 MOG SLC33A2 NECAB3 KPTN CNKSR1 SNX16 MTERF3 SORBS3 UQCC2 DGAT1 DMXL2 PPP2R5B RASSF1 GSTA4 SHPRH MPHOSPH9 ERI1 DUSP26 MCMBP IRAK1BP1 NFYA HOOK3 CLU PSMG4 C8orf33 TCF25 FGFR1 DHX16 TM2D2 MEF2C CFAP43 CSK LCA5 ZBTB35 ZNF34 ALG14 COL9A1 IFT20 ZNF691 EEFSEC NPTN DSN1 FANCA HERC1 BYSL SAMD12 SMIM18 PLCB1 RND1 MTFR1 RIPK2 DPYS BAG4 SCAMP2 TUBE1 EPB41L1 MDFI LYSMD4 IMPA1 TERF1 RIMS2 NAA80 NR4A2 HELZ PTPRF CDYL SNX1 RBM6 KLF10 ELMO2 ANKRD46 RGS22 HNRNPK ATP6V1C1 JPH1 CUEDC2 COX4I2 PPFIA1 HEMK1 RNF123 MTUS1 ATP6V0B TBC1D31 GSR ATAT1 MAPK6 ANKRD6 GPAA1 CMC2 ST3GAL3 NOL4L ZMYND8 CYC1 VDAC3 REV1 PIK3C3 PLPBP IP6K1 PSTPIP1 FKBP7 KLC1 ATF6B CEP250 DPY19L4 ZNF623 BOP1 ABCF1 OPLAH ARIH2 TRAIP MTRFR ZC2HC1A WASHC5 ENTPD4 PLEKHO2 ANK1 PDLIM2 PIGV SKIC2 GEM GFRA2 EEF1D DLC1 DRC4 PHF1 MRPL30 ATP6V1H MED8 ARMH1 DRC5 ARMC1 TMOD2 CACNB3 ERLIN2 RNF207 RNF170 ADA TSC22D2 HYAL3 SMARCC1 RALY NFS1 NFKBIL1 NOTCH4 SLC25A45 MAPRE1 GLB1 RGS20 RCCD1 TOMM6 CSGALNACT1 BRAT1 RNF220 NPM2 CCNH CFAP46 SCAPER FUCA2 CD151 DNAJC12 RASSF2 MOCS1 ZFAND1 RB1CC1 YWHAZ FBXL6 PAN3 XKR6 CBFA2T2 PCMTD1 GPSM3 SLPI CCM2L MYC MYBL1 KIAA0408 RPL30 ELOVL7 MAPKAPK3 AMZ2 NQO2 NBN BPIFA1 PRKDC FDFT1 TMEM161B GTF2A2 B3GAT1 BAG6 MYO18A PIKFYVE AQR GSS BCLAF1 SHARPIN ERMAP SEMA3F ZNF250 ARHGAP39 DDX39B MPI RRAGD CD83 RBMS1 CDH22 ARHGAP5 PLAGL1 SCG3 ODF1 LSM2 CCDC171 EDEM3 LRRFIP2 GABBR1 VARS2 PXMP4 GTF2E2 CTNNB1 CFAP57 ETFA FNTA KIF13A CCDC66 ENY2 EPHX2 DLG5 CIBAR1 RMDN3 PPP1R18 RWDD3 LYSMD2 GBF1 MCPH1 RAB6A CHD7 FAM229B GNL1 TNKS DMAP1 CCAR2 HLA-A SERGEF MAP3K5 WDR6 TEX264 TDRKH COL23A1 PLEKHA7 KCNIP2 ABCC8 EGR3 PEX3 PAQR8 IDNK COMMD4 SEMA3B SNTA1 SLC45A4 ARTN POFUT3 MTFMT PPP1R10 KIF7 RAB5A MECR CASP8AP2 TRIP4 NT5C2 SIPA1 UQCC1 MAK16 GABPB1 GLI4 TAF2 FAM219B YIPF3 PURG INTS10 ZFP41 TSPAN3 ZMYND10 SPAG1 PATJ ERICH1 CD40 MMP24 VIRMA SNTG1 TMEM53 PBRM1 DOP1A PMP2 GNMT UBE2J1 HGSNAT UBE2Q2 DAXX TTLL7 COMMD7 CA2 ASPH TXNDC9 RPLP2 TRIQK PEBP4 GTF2H4 PRR3 ZNF251 MTCL3 SCHIP1 RYR3 UBE2V2 INTS1 IKBKB C1orf50 LIPT1 MTCL2 FBXL17 ENPP2 FAM120AOS DNAAF9 MAN2C1 RXRB NEIL2 ACSS2 FYN DENND3 ADHFE1 GPAT4 SPAG4 HBS1L DRC2 PLAT AP3M2 NRSN2 BNIP2 L3MBTL1 LOC124909494 CNBP SYBU INTS9 EFHC1 CEP20 BRD2 IPO13 KIAA1755 CPSF1 PINX1 STMN2 AIF1 RAPGEF3 WASHC3 GOLGA8B EPM2A LOXL1 AGPS SKIC8 NELFE E2F1 ZFAND2A CAMKV KIF6 ARRDC4 TP53INP1 CDK18 ACSBG1 CPNE3 HMGA1 NAPRT RAB23 SYNJ2 RPN2 ULK3 RILPL1 PHC2 TRDN DCAF13 NICN1 MRPS18A CDK10 DHX38 TRMT9B FBXO16 C3orf18 ADGRA2 BMP1 ITPA HMGN3 VPS28 ELP3 PM20D2 DUT TMEM14A TOX VPS51 ADGRB2 LY6G5C NOMO2 SNAP91 RPS6KA4 PML EYA1 UCHL3 SGK1 EFR3A UBAP1L KCNN3 YTHDF3 RPL7L1 DTNBP1 TONSL MBOAT1 ADGRB3 CUL7 DCTN6 PRRC2A SARAF INKA1 ABI2 CIB2 NSD3 CHCHD7 CDC25B GFRA1 ADAT2 CLVS1 SUPT3H DDR1 HLA-DPB1 ARL2 LY96 PKIA ERI3 SLC25A22 MSRA ZNF705G INPP4A APOM EXOSC4 PDXDC1 TMEM67 OSR2 CCDC14 MROH1 ZNF7 SLC29A1 NCOA2 MDN1 NSFL1C TAP1 DUSP18 PEX2 PTPN9 RAD21 MAN2A1 RGS8 HLA-F INTS8 RGL2 MYL9 LY6H SZT2 OXR1 RSPO3 KLC4 MCM9 GRIK2 STK3 CAPN1 MANBAL NTRK2
Column: supplementary_table_2_bbae502.xlsx-prioritized_AS_final-Unnamed_4

Paper: PMC11479714 (part 1 of 2)
